Paper: PMC12869918
Source: Rummagene, which extracts columns of genes from supplementary tables. Genes are given as human symbols even where the study used another organism, and not in the table's order.

Column: 12931_2025_3452_MOESM2_ESM.xlsx-ANOVA_sigmiRTargets-Unnamed_3
Genes (597): THSD4, MKX, DST, RABGAP1L, WDR36, CEP85, ARHGEF37, RING1, USP10, IRAG1, ZNF71, ARHGAP42, COPS8, ZBTB7C, MANBA, TBC1D14, HLA-DRA, IDE, PHF14, PDS5B, MMS22L, ARID4B, IL1B, MICB, RAB11FIP2, SPEM2, SCUBE3, SMAD3, P2RY2, LGSN, ZNF652, MED17, SMAD7, EPS15L1, ZBTB9, DYNC2H1, PSAP, IP6K3, RUNX3, CEBPA, LUC7L2, ASB3, AP2A2, BLTP1, CARD11, ZNF365, DCAF1, TGFBR1, SNAP25, IQGAP1, TEF, PTCD2, TMTC2, DGKH, VAV3, FMC1-LUC7L2, LITAF, MMP13, GLI2, SLC7A2, HTATIP2, RAB5B, KIF1A, GNAI1, GALNT18, FIGN, CXCR4, PIK3CD, GRAMD2B, HEATR5A, IL4R, NFKBIA, ATP8A2, CAMK4, MYT1, PANK1, BRD2, ETV6, TNS1, ACKR3, PTPRT, PDZRN4, TOB2, MLLT3, KLF13, HLA-DQA1, FURIN, KLF3, ITPR2, BCL3, FOXO1, PTPN3, HLA-E, SEPTIN9, HLA-DRB5, LMAN2, IFT122, CDK5RAP2, SPRR2G, IFI44, LAMA2, IL7R, RASGEF1A, RFTN2, PITPNM2, SYNPO2, TRIM31, VWA7, IPCEF1, KLHL1, CLIC4, NEMP1, KIAA1958, HEXIM1, GRM4, LRP1B, SNTB1, MYC, PTCH1, IL1R1, ATG5, CDK2, SLC16A7, KIF3A, ANKRD11, IP6K2, IKZF3, NFASC, CASR, TASOR, PPARGC1A, H4C8, MFHAS1, OAS2, ZBTB46, ASAP1, MAP3K7, NCF4, CRTAP, TRPM8, FOXA3, CPS1, TRMT10C, HDAC7, SLC15A2, UBAC2, SEPTIN8, RAD51B, RPS6KA2, NEK6, LPP, PIKFYVE, CHP1, ZNF76, ERCC1, TRAP1, NIBAN2, ERCC4, ITSN2, KLF2, FBXL7, IKZF1, GRID1, PLXDC1, SLC30A1, POLI, FAM9C, CDC5L, TDRKH, SUOX, IGFBP4, SLC68A1, PLEKHG4B, KLHL5, IL2RB, SCAF8, BNC2, AP5S1, CLDN23, TNFSF15, KYNU, ARHGAP15, SH3D19, TRAF1, GAS1, ACTR1A, EPHA7, ADAMTSL1, KIF16B, CYBRD1, RELN, TBL1XR1, CRISPLD2, CSMD1, OSTF1, GAB1, KRT222, XPOT, GRB7, PARVB, SLC24A2, NUFIP1, CDHR3, CCR6, E2F7, DUSP22, ADCY9, SLC8A1, CTDP1, PYGB, TCF7, PSMD3, XPR1, ILDR1, RAP1GAP2, NDFIP1, BCL2L11, ATXN2, ZNF665, STAT6, PCDH7, ZNF217, AP5B1, UTRN, HAUS8, RUNX1, THRA, PRAG1, HIVEP1, UNC13D, IL17RD, MAGI1, NOS1, SIM2, FER, LPIN2, FBLN2, TMEM163, ANKRD46, MYO9B, PSMA6, GIGYF2, SMARCA2, FADS1, CIITA, MGAT5, LHPP, TMEM9, STARD6, SLPI, CLDN14, NOD2, RORA, IL33, ANK3, NAV2, SIK2, EPHA4, SLC6A12, FADS2, CD80, FBXO45, OVOL1, RORC, JMJD1C, NFKB1, ERMP1, SPRY4, CDK1, KIAA0825, SHH, ZBTB16, DDX5, GREB1, VGLL2, GLI3, TRPC3, LRRC32, NREP, ERBB2, ZPBP2, RYBP, CLEC16A, H2BC6, MACROD2, SPRING1, TFRC, TENM3, SPSB1, MED1, TNFAIP8, PRKCB, CDK12, IL36R, PABPC4, RD3, SPATS2L, IL5, NR1D1, IRF4, SMARCE1, SCYL1, CEP85L, PREP, MUC5AC, MKLN1, NUDT5, ELK3, EIF3H, NEDD4L, TMEM131L, VCAM1, CD28, NFATC1, TTC33, ATG3, EFHC1, FBXL20, SRGAP2, ATF7IP2, ADAMTS9, PLK2, ETF1, ENTREP2, OTULINL, HIVEP2, ZBTB39, H4C13, ZFPM1, CFHR5, PLEKHF2, OPRK1, PTP4A1, ARL17B, PLCL1, PSORS1C1, PCNX1, HLA-A, GALNT12, SSR3, ITGB8, CYP1B1, ATP10B, GSDMB, TRIB2, PRORP, PRDM16, GRB10, BLM, MLLT10, HRNR, RBM17, PTEN, ENTPD6, ITGAV, ATP6V0A1, MAPK4, PRXL2B, SLC2A10, IL2RA, CSRP2, UBE2E2, SYNJ2, ZNF841, RPS26, SLC6A15, TSLP, USP36, HS3ST3A1, SIX5, HLA-DRB1, FOXP1, SUSD6, ETS1, MRO, CYSLTR2, EYA4, PRDM11, KATNIP, FN1, IQCJ-SCHIP1, AP3B1, COL12A1, BCL2L13, SESN1, NTM, TLR10, MAVS, IL6, MARCHF1, ETV1, PEX14, JAZF1, RAD50, EHMT2, IGSF3, FBXL17, MUC21, POLR2M, ZNF616, RAF1, FLVCR1, SENP7, PBX2, IL2, PPT2, TUT7, CHRNA2, MICA, H2AC25, TNFRSF10D, PCNT, PLXNB2, IKZF4, ADAMTS4, TWIST1, MTRFR, UHRF2, CRIM1, SPATA18, CEP112, TNF, PPP2R1B, SYMPK, VCAN, ORMDL3, SCG3, ERBB3, IL4, EVI5, ZFP36L1, SOCS3, THAP12, PIK3C3, POFUT4, NDST3, NDUFS2, ANKH, ZBTB38, SEMA3E, XKR6, RCOR1, NSUN3, OTULIN, CDCA7, TPD52L3, MOB3B, RARB, NEUROD2, PAX3, ORC5, PTPRD, PRICKLE2, SAMD5, RAB18, ITPR3, IL13, ALDH1A2, WBP1L, TLR6, PDZD2, CCL22, LRP1, MDFI, H3-3B, CCR7, MAP3K8, PMEL, FOSL1, THRB, STARD13, C5, COL15A1, EPM2A, TMSB4X, SLC25A46, NPY, SMAD4, RNF144A, EXTL2, SAMD12, ID4, MSL1, BBS9, POU2F1, PDE4D, ERBB4, STAC2, MAP3K14, MPND, LRRC3C, GATA4, NPNT, MED24, FMNL2, SMIM21, ASXL3, DZANK1, AMZ1, SUMF1, STAT5B, STARD3, SH3BP4, GRM3, ITPKB, SEC31A, EFTUD2, IGF1, KIF11, GABRB3, HLA-DOA, RANBP6, SLC9A4, COLEC10, SLC29A3, MYLIP, CDH2, CYLD, PIGX, PHB1, EPHX2, LMBRD1, MECOM, DNAAF9, KDM4C, TSPAN14, HERC2, PTPRM, EXD3, ITK, PTGES, BAX, GATA3, TLR1, SBNO2, MAP2K4, IRF1, HOXA7, BACH2, CLSTN1, STAT3, CYTH3, RIPOR2, SYNDIG1, NPAS3, JAKMIP1, CREB5, TCP11, PRKCE, NOL4, PLAGL1, MYRF, RBMS3, PRKCH, CADM3, IL6R, HLA-B, CLSTN2, XRCC6, PITPNC1, PYGL, SPECC1, JAK2, RIN3, NNMT, DHX15, GRM5, IVL, CUL3, CCL20, NIN, GSDMA, IL21R, TAF4B, EMSY, TESPA1, SH3PXD2A, DOCK3, FASLG, KRT7, TLN1, ARHGEF3, LEMD2, MAP4K4, ZC3H12D, PLXNC1, RBBP8, TNFRSF11A, KCNJ6, SEMA4D, CRBN, ARNT, APOE, HNF4G, SLC7A5, VDAC1, TRAF3

Column: 12931_2025_3452_MOESM2_ESM.xlsx-ANOVA_sigmiRTargets-Unnamed_5
Genes (574): HTATIP2, HLA-DRB5, AMZ1, TNS1, CLDN14, IL7R, SCAF8, IRF1, GRM4, PLAGL1, PTPN3, FURIN, LRRC32, ITSN2, XKR6, ERBB2, ETF1, ITGAV, RASGEF1A, ZBTB7C, SLC7A2, PTPRD, STARD13, RARB, SPRR2G, TMEM131L, TNFSF15, FOXP1, CYLD, ALDH1A2, PRORP, ERCC4, ILDR1, VCAM1, DST, PSMD3, PTGES, EPHA4, COLEC10, CFHR5, SESN1, MKLN1, LGSN, ARID4B, STARD6, KYNU, ATF7IP2, KIF1A, CDK12, TUT7, CD80, TRIM31, NEK6, BBS9, TSPAN14, FLVCR1, CHRNA2, FOXA3, IFI44, ETV1, ACTR1A, PIK3C3, GABRB3, THRB, IKZF1, MAP2K4, POU2F1, SYNPO2, SMAD4, MMS22L, NDFIP1, XPOT, IL4R, IRF4, POLR2M, OTULIN, TRMT10C, SUOX, ATP6V0A1, STAT3, LRRC3C, PDZD2, ARNT, IL4, HNF4G, CEP85, ATG5, NPAS3, RABGAP1L, FAM9C, IL2RB, USP36, MGAT5, SLC9A4, ADAMTS4, ADCY9, KCNJ6, EPS15L1, DHX15, MAGI1, SCYL1, HS3ST3A1, E2F7, PCDH7, ELK3, SMIM21, SLC25A46, BLM, RELN, HIVEP1, PRKCH, SUMF1, ZNF665, MMP13, SBNO2, PRAG1, IL2RA, CDCA7, KIF11, LHPP, RAF1, GALNT18, VCAN, FOSL1, MAP4K4, MRO, UBAC2, RNF144A, TEF, PABPC4, RBBP8, BAX, ENTPD6, TASOR, IQCJ-SCHIP1, WDR36, PLXNB2, NDST3, IRAG1, ZNF71, HLA-B, MPND, ATG3, SPRING1, CEBPA, TNFAIP8, SEMA4D, RIN3, TDRKH, TRIB2, FADS2, CCR6, KLF3, SLC24A2, IFT122, IVL, TNFRSF10D, SLC6A12, CRBN, ITK, TCF7, AP3B1, ANKRD46, SCG3, H2BC6, NPNT, ERBB4, GLI2, OSTF1, NSUN3, H3-3B, ATP10B, EMSY, FOXO1, NAV2, RAP1GAP2, EVI5, ORC5, XPR1, STAC2, RPS26, PTEN, IL21R, KRT7, SLC8A1, ASXL3, RUNX3, RFTN2, HIVEP2, ZNF616, SEPTIN8, PEX14, CEP85L, COL15A1, VDAC1, SEPTIN9, TLN1, SMARCA2, H4C8, MLLT3, LRP1, FN1, GIGYF2, OPRK1, SYNJ2, CDK1, EFTUD2, SMARCE1, SLPI, GALNT12, PRDM16, CLIC4, FMC1-LUC7L2, SPATS2L, ASAP1, CSMD1, CCL22, RORC, FER, KLF2, FBXL17, PTP4A1, RAD51B, PRKCE, NNMT, SIK2, FBXO45, CARD11, NOS1, KRT222, TWIST1, TMTC2, GRM3, FADS1, PIKFYVE, H2AC25, PLEKHG4B, TBL1XR1, PRKCB, MKX, TENM3, LMBRD1, VWA7, SIX5, PLCL1, SEC31A, UHRF2, MAP3K7, PITPNC1, PTCD2, SSR3, TGFBR1, RANBP6, PPP2R1B, RCOR1, SRGAP2, NUDT5, ANKH, CHP1, KLHL5, MYT1, CDK2, PYGB, CCL20, IL36R, NFKB1, SAMD5, OAS2, NR1D1, RAB11FIP2, RBMS3, CUL3, SPECC1, UTRN, HEXIM1, AP5S1, NPY, TLR10, IGFBP4, TMEM9, SAMD12, TSLP, PLK2, IL1B, CYSLTR2, RAB5B, LEMD2, JAKMIP1, GREB1, PSAP, CIITA, PIK3CD, LPIN2, IL5, ARL17B, MOB3B, CPS1, JMJD1C, CEP112, CLSTN1, LOC124902436, GNAI1, ACKR3, STAT6, CRIM1, GAB1, CADM3, IGF1, JAK2, MFHAS1, FBXL7, BACH2, IL1R1, NOD2, BLTP1, XRCC6, MANBA, RBM17, BCL2L13, DGKH, CXCR4, ZBTB46, ZFPM1, TCP11, FBXL20, NFATC1, CRISPLD2, GSDMA, ANKRD11, SLC30A1, ZC3H12D, SENP7, SNAP25, ATP8A2, ARHGAP42, PIGX, EFHC1, NEDD4L, USP10, SLC29A3, OVOL1, GRM5, NCF4, ORMDL3, SUSD6, SLC2A10, CYBRD1, ERCC1, NEMP1, PRICKLE2, H4C13, TRAF3, ID4, C5, PDS5B, TFRC, GSDMB, ZFP36L1, SMAD3, ETS1, THAP12, MYRF, CLSTN2, BCL2L11, KDM4C, MED1, PARVB, CSRP2, MSL1, TLR6, EXTL2, POFUT4, CDH2, SMAD7, ZBTB38, PBX2, RAD50, MYO9B, TNFRSF11A, UNC13D, DDX5, FBLN2, MAVS, HRNR, SLC68A1, CASR, PITPNM2, MAP3K8, TRPC3, PCNT, TRAF1, ZPBP2, SEMA3E, IL17RD, ZNF217, IGSF3, SLC7A5, CREB5, MDFI, ZBTB9, NOL4, GRAMD2B, SYNDIG1, CDHR3, TTC33, PTCH1, HERC2, ITGB8, TPD52L3, ARHGEF3, RPS6KA2, IL2, PDE4D, CYTH3, NEUROD2, IP6K3, AP2A2, CCR7, THSD4, IP6K2, TLR1, ETV6, NFASC, GLI3, TRAP1, ATXN2, SYMPK, PSMA6, TRPM8, PMEL, PLXDC1, ZNF76, SOCS3, VAV3, POLI, SPSB1, GRID1, MYLIP, PRDM11, CDC5L, COL12A1, MECOM, SH3PXD2A, EXD3, JAZF1, MAP3K14, RORA, DUSP22, DNAAF9, ERMP1, AP5B1, NREP, MTRFR, DOCK3, MYC, HAUS8, NIBAN2, DCAF1, SPRY4, CDK5RAP2, STARD3, IQGAP1, IKZF4, SPATA18, ERBB3, SH3BP4, PANK1, MACROD2, HOXA7, TESPA1, KIAA1958, PLXNC1, CAMK4, ITPKB, DZANK1, IKZF3, STAT5B, EYA4, SCUBE3, COPS8, NDUFS2, SLC16A7, IPCEF1, TBC1D14, ZBTB39, LUC7L2, ZNF841, GATA3, GRB10, OTULINL, PLEKHF2, SLC6A15, PAX3, EIF3H, THRA, CRTAP, UBE2E2, PREP, CYP1B1, RIPOR2, MAPK4, MARCHF1, SLC15A2, MED17, FMNL2, SHH, TAF4B, NFKBIA, IL6R, RUNX1, TMSB4X, ZNF652, EPHA7, MICB, HEATR5A, NTM, PPARGC1A, IL6, NUFIP1, KIAA0825, PCNX1, LPP, NIN, VGLL2, KATNIP, SH3D19, DYNC2H1, ADAMTSL1, ZBTB16, PTPRT, KIF16B, EPM2A, P2RY2, MLLT10, IL33, FASLG, ARHGAP15, LMAN2, GAS1, PDZRN4, PHB1, ARHGEF37, PHF14, BCL3, PTPRM, LITAF, CLEC16A, EPHX2, HDAC7, APOE, SNTB1, FIGN, ITPR3, GRB7, SIM2, HLA-DRA, RD3, ITPR2, TOB2, LRP1B, LAMA2, MED24, IDE, KIF3A, PYGL, KLHL1, ANK3, IL13, BNC2, TMEM163, ADAMTS9, CD28, WBP1L, RAB18
